Paper: PMC4430703 (part 4 of 4)
Source: Rummagene, which extracts columns of genes from supplementary tables. Genes are given as human symbols even where the study used another organism, and not in the table's order.

Column: leu2014331x7.xlsx-Sup_Table_S5-EdgeR_MTvsWT-GeneName
Caption: Click here for additional data file
Genes (416): A4GALT, AASS, ABCA2, ABCB10, ABCB7, ABCC4, ACACB, ACAT1, ACD, ACHE, ACR, ACSBG1, ACSM3, ACTL8, ADAMTS3, ADAMTS6, ADCY9, AGMAT, AGTR1, AHNAK, AHSP, AJUBA, ALAS2, ALDH1A1, AMHR2, AMMECR1, ANAPC13, ANK1, ANKRD53, ANKRD65, ANTXR2, APBB3, APOL4, AR, ARHGAP33, ARHGDIG, ARID5A, ARMCX4, ARMH4, ATF3, ATG16L2, ATP6V0D2, AVP, AVPR1B, B3GALNT1, BCL2L1, BCL3, BEND7, BOLA3, BTK, C12orf60, C1orf198, C3orf70, CA1, CA2, CACHD1, CARD11, CASP3, CCDC42, CCDC57, CCDC88B, CCL3L1, CCL4, CCL4L1, CCL4L2, CCNB1, CCNE1, CCNG1, CCT6A, CD69, CD74, CD83, CDH1, CDH11, CDH7, CDHR5, CEACAM4, CES1, CHRM3, CHST2, CIAO2A, CLDN19, CLEC4C, CLN8, CMAS, COCH, COL18A1, COL23A1, COQ3, CPA3, CPOX, CPPED1, CRELD1, CRHBP, CROCC, CTSO, CUX2, CXCL1, CXCL14, CXCL2, CXCL3, CYP2D7, CYP2S1, CYP46A1, DCLK2, DDX1, DHRS9, DIRAS3, DLAT, DLC1, DLG4, DMTN, DNAH1, DNAH2, DNAJC6, DNHD1, DOCK2, DOCK3, DOK6, DST, DSTN, DUOX2, DUSP2, DUSP8, DYNC2I2, DZIP3, EBF4, EGR1, EGR2, EGR3, EGR4, ELOVL6, EML3, EML6, ENDOU, ENO2, EPB42, EPCAM, ERFE, ERVK3-1, ESPN, ETV4, FAM89A, FAT4, FCHSD1, FECH, FH, FHDC1, FHIT, FIG4, FIGN, FOSB, FOSL1, FOSL2, FPGT-TNNI3K, GAL, GATA1, GDF15, GEMIN5, GLRX5, GPRASP1, GRAMD1B, GRPEL2, GSR, GSTM2, GYPA, GYPB, H2BC21, HAAO, HBA1, HBA2, HBB, HBG1, HBG2, HBM, HBQ1, HBS1L, HES6, HHIPL1, HIGD1A, HLTF, HMBS, HOOK1, HR, HSPA8, HSPD1, IDUA, IGF2, IL6, IL6R, IRGQ, ITGA8, JAM2, JUN, JUND, KASH5, KBTBD12, KCNA5, KCNC3, KCNK10, KIFAP3, KLF1, KLF11, KLF4, KLF6, KLF7, KYNU, LAMA2, LAMB2, LANCL3, LBP, LDLR, LEPR, LIG3, LRRK1, LTBP3, LTBP4, LUM, LXN, LZTR1, LZTS3, MANEAL, MAPKAPK2, MAPKBP1, MARVELD2, MATCAP1, MBOAT7, MEF2D, METTL24, MGAT3, MGP, MICAL2, MINPP1, MIPEP, MMP2, MPC2, MRNIP, MRPL1, MRPL15, MRPL35, MRPS31, MRPS35, MTCH2, MXRA5, MYADM, MYH7B, NAALADL1, NADK2, NBEA, NDUFAB1, NDUFAF1, NDUFB6, NECAB1, NEGR1, NET1, NETO2, NFKBID, NFKBIZ, NIBAN2, NMI, NMU, NPDC1, NPM1, NQO2, NR4A1, NRXN2, NSMCE4A, NUDT19, NUGGC, NUP37, OAT, OBSCN, ODC1, OSBP2, P4HA2, PAK1IP1, PARVG, PCDH17, PCED1A, PCLAF, PCMT1, PGCKA1, PGF, PGM5, PHACTR3, PHGDH, PHLDB2, PHOSPHO1, PHYKPL, PKD1, PLA2R1, PLAAT1, PLEK2, PLEKHG1, PLK3, PLXNB1, PMP22, PNKP, PNP, PODXL2, POMT1, PPA1, PPIL1, PPM1J, PPP1CC, PPP1R15A, PRDM16, PRDM8, PRR16, PSD, PSMD14, PSMG1, PTGER3, PTH2R, PTPRE, PTPRS, PUS7, RAP1GAP2, RELB, RFK, RFX8, RGMA, RGS10, RHAG, RHPN1, RNF122, ROBO3, RORC, RPA2, RTF1, RUNX2, RXFP1, SCN9A, SEC14L4, SEMA3C, SERPINE2, SETBP1, SEZ6L2, SFRP5, SH3GL2, SHANK1, SHD, SIAH3, SKOR1, SLAMF7, SLC16A2, SLC25A15, SLC25A27, SLC25A29, SLC25A37, SLC38A1, SLC4A1, SLC5A9, SLC6A8, SLCO5A1, SLIRP, SLITRK5, SMC1B, SMG8, SNED1, SPEG, SPOCK3, SPTA1, SPTB, STAT4, STEAP2, STRADB, SYCP2, TBX6, TC2N, TCEA2, TCEAL2, TCEAL5, TCIRG1, TENT5C, TESC, TFRC, TGM2, THOC3, TLCD4, TLR7, TMEM130, TMEM14B, TNFAIP3, TNFRSF8, TP53I13, TP53INP2, TPSB2, TRAF1, TRAK2, TRHDE, TRIM9, TRMT10C, TSC22D3, TSHZ2, TSPO2, TSPYL2, TTLL3, TUBA4A, UBA7, UBXN10, UGT3A2, ULK1, UQCC1, UTP14A, VDAC3, WASHC5, WDFY2, WDFY4, XK, XKR9, ZDHHC8, ZMAT1, ZNF462, ZNF541, ZNF76

Column: leu2014331a.nxml--Gene_ID
Caption: wild type cases, we found 3097 significantly differentially expressed exons (corresponding to 2022 genes) (**Table 5**)  Top ranking genes showing differential exon usage between SF3B1 mutant and wild type, obtained from RNA sequencing data analysis using DEXSeqSEPT6ENOSF1FHITUQCC1TMEM14CERGIC3RPL31IGLV1-51DYNLL1BRD9CHTF18ADARPLAGL1AC073610.5GTSE1HINT2DENND6BCORO7-PAM16GAPDHRBX1TMCC1-AS1KIAA0754CTD-3214H19.4APPL2STIM1MGAT4B
Genes (21): ADAR, APPL2, BRD9, CHTF18, CORO7-PAM16, DENND6B, DYNLL1, ENOSF1, ERGIC3, FHIT, GAPDH, GTSE1, HINT2, MGAT4B, PLAGL1, RBX1, RPL31, SEPTIN6, STIM1, TMEM14C, UQCC1

Column: leu2014331a.nxml--Gene_name
Genes (22): ADAR, APPL2, BRD9, CHTF18, CORO7-PAM16, DENND6B, DYNLL1, ENOSF1, ERGIC3, FHIT, GAPDH, GTSE1, HINT2, MACF1, MGAT4B, PLAGL1, RBX1, RPL31, SEPTIN6, STIM1, TMEM14C, UQCC1
